Paper: PMC4964129
Source: Rummagene, which extracts columns of genes from supplementary tables. Genes are given as human symbols even where the study used another organism, and not in the table's order.

Column: jcav07p1452s2.csv--Unnamed_3
Caption: Table S2  Click here for additional data file
Genes (1543): GNA11 RBM39 CTSZ PCCA TTC38 SUB1 MAPT CCAR2 DST UQCRB NUCB2 COX6C CP LPCAT3 HSP90AA1 ARFIP1 RPL29 COL1A2 ANXA7 ATL3 COMT TALDO1 NIBAN1 JPH2 GLOD4 CRYZ CPPED1 RPS15A S100A11 NONO TMOD3 PFN1 STEAP4 PCMT1 EZR YBX1 SFXN1 COPA H1-2 RPL13 CD38 SNRNP200 CLU TBCA NIPSNAP3A CAPNS1 HSPD1 RHOA MDH1 LSAMP MVP SOD3 ITIH4 PLBD2 PRKCSH REPS2 DSG2 PYGB OAT CS KRT14 HNRNPC G3BP2 RALA ERLIN2 ANP32B MYL9 GOLGA2 GNB1 EPB41L3 ACP1 H4C1 EEF2 LAP3 ALDH18A1 LDHA STIP1 FBP1 HSD17B10 PGD SGSH MATN2 DYNC1LI2 ATP5ME FNBP1 PGAM1 ALAD CTSH PAK4 BIN1 IVD EIF5B FCGBP TPD52L1 TTLL12 HNRNPLL CYB5R3 ARFIP2 UBXN1 PIGR MTHFD1 VCP LRRC59 PHGDH TPM2 IDH2 SYNJ2BP GPX4 TJP1 PSMD5 SRSF4 ACO1 ENDOD1 USO1 TGM2 GSTT2 NPC2 JCHAIN TARDBP PTPN13 TMEM87A ALDH9A1 PSMA1 RPL34 TP63 LARP1 LGALS1 COL18A1 SEC24C SPTAN1 HSPA8 MAP7 HADH NDUFV1 SSB YWHAH RPL9 LTBP1 H2AC18 ANLN NOP56 EIF1AX SNRPA SPECC1 SCFD1 FHL1 DEK RPS27L ATOX1 GSTK1 EIF4B UQCRC1 OXCT1 TIMM21 CBR1 H1-0 PKP1 RPL10 ALCAM CD99 VDAC3 MYL6B S100A6 PPIB SOWAHA TSLIG3B AIF1 PDLIM5 LRP2 CNN1 UBQLN2 CLINT1 ALOX15B FBLN2 SYNGR2 KGD4 PEPD NAGA ALDH6A1 EPHX2 CNOT12 ETHE1 GGT5 GRHPR BASP1 GRIN1 CAPG EIF2S1 STAT3 SAMHD1 NOLC1 ACTN2 MDN1 TNXB SLC1A5 ALDH7A1 SPTLC3 SF1 FSIP2 ACTR2 SRSF9 CA3 PRKCD SRRM2 CLTC TPR CALD1 PSMB5 HNRNPA2B1 RAB5B RNF213 PPCS H1-10 MOGS RBBP7 MTAP SPTBN4 ACSL1 TTR PIN1 CKM ISOC2 SRSF2 CYB5A KRT5 PSMD3 AZGP1 C1QBP UTRN HSPB6 KANK2 PSMD4 NME3 GSTM1 FMN1 HNRNPDL PCBP1 UCHL1 GSR TKT RPLP2 HPX MYH2 SRI C3 PEBP1 ENTPD5 SPTBN1 SMCHD1 ACAD9 ST13 ABCC4 PTMS KRT15 NDUFS3 MYL3 HPRT1 TCEAL3 SERPINA3 DDOST HSPA1A TPM4 RCC2 MYL2 OTUB1 APLP2 ZMPSTE24 C9 FGG ATP2B4 ASPH ANP32A AP3D1 GLIPR2 EFHD2 C19orf25 FTL TCEAL5 FLOT1 SLC25A1 EMD MARCKS CBR3 SNCG FKBP3 SPATA31G1 PPP3CB DLD RPS8 RPS2 LYAR NDUFV2 LMNA MCAM BCAM ATP5IF1 CKB RPN1 MYO9B RAB27A HADHB VCL RPLP0 EHD1 RARS1 TBCB HSPA9 KTN1 DDX3Y BLVRB CDC42 TMT1A LMOD1 PTGS1 GMPPB CNPY2 PDXK TRPV4 CANT1 CSTB FUCA1 KHSRP RPL27A RAC3 SYNPO2 HSP90AB1 AP1B1 MLPH YAP1 DNAH5 PDCD6 EHD2 NUP62 RER1 HIBCH CYB561 KIAA1671 PEX19 SPCS2 GSTM2 CNN2 HNRNPL TIMM8A MAP1B RPL5 HSD17B4 IFI16 CFH SCARB2 USP5 HBB GSTM3 SPON2 VCAN DSP ERP44 THAP9 PRRC2B CNBP NDRG1 ABHD11 RPS24 SDHA SBNO2 CHCHD4 ST6GAL1 CFHR1 PTPN1 HLA-DRA COPG1 RBM3 LTA4H CCDC18 PDE3B TPM1 LAMC1 GLRX5 AHCY MCCC1 HCLS1 COXFA4L3 VDAC2 RADX AMACR CHTOP SRSF6 GPX3 TMED9 ATP5PB VAPB RPS12 ZFP37 CTNNA1 PARP1 EIF3B KRT10 MYH7 CPT1A TSTD1 NME2 FNIP1 ORM2 ZNF106 FAM162A TGFBI TPPP3 PARVA CA1 MYH3 PFKL ATP6V1A EHMT1 H1-3 ARPC1B SEC31A KLHL41 PDIA5 GLUD1 GOLM1 RANBP2 COL4A1 EEF1D PCBD1 LGALS3BP TOLLIP KIAA1210 CGN PSMD13 DDX39B UBC AK1 ACSBG2 HNRNPF PSMD12 WARS1 PPL PDLIM7 VWF XPO1 HAPLN1 PRKAR2A OLFM4 SERPINA1 UMOD TIMP1 PDCD6IP TXNL1 HEBP1 RBM47 CIRBP ZCWPW1 SF3B1 ERGIC1 S100A4 LANCL1 CSRP3 SUCLG2 BGN PDCD5 TUBA1C RPL35 TRIM25 LDB3 PSMD2 PDLIM1 NEXN VWA1 RBP4 DDX3X PLG ACLY VDAC1 CD63 EPRS1 TINAGL1 FGB DTNA ACADL ENO2 YWHAE AKAP9 MAP7D1 MAP4 HRG FHL2 MUC2 SMTN ALB CLIC1 CBX5 S100A12 TM9SF3 COPB1 MAPK1 NAMPT LGALS3 QDPR PRELP ZC3H4 WDR1 RALY ZC3H3 GNG12 DNM1L SRSF1 DOP1B VIM PCCB RAB27B APCS EPS15 VARS1 NIPSNAP2 CLTA S100A8 PTGR1 COL6A2 ERAP1 PRRC2C NCLN PDAP1 COTL1 STX7 STAT1 CFHR2 DBNL PRXL2A H2BC12 ARF5 GLO1 RBMX SELENBP1 PRDX4 GSN CAV1 CRK KRT17 NUCB1 ALDH1B1 SEC13 HNRNPD PDIA6 DFFA FUBP1 SCP2 AKR1B1 PLEC OBSCN TPD52L2 AEBP1 HBD NAXD CCT6A NIT2 SF3A3 PAGE4 ALDH1A1 AKR7A2 SYTL1 HID1 COPS2 IDH3A SCRN1 EIF1AY HSPB7 UNC13B ALDH3A2 LHPP SLC25A3 TST ASAH1 MFAP4 NPM1 HDGF VPS26A MARCKSL1 RAB5C NAGK ARL1 SON RCN1 CISD1 FLNA HLA-B ATP5PF DNAJB13 ARSA YWHAB ECHS1 PPP1R2 CAVIN1 SNRPD3 PSMC1 PYCARD ATG2B PIEZO2 GLG1 PRDX6 TAGLN CHGA CSRP1 LETM1 CORO1A IQGAP2 NHERF1 DPYSL3 HSPB1 PRDX2 PLAT SRRM1 HNRNPR GSTO1 HNRNPAB GNAS S100A9 GNAO1 NNT COA6 UAP1 GSTP1 APOE EPHX1 PALLD TSSC4 KRT2 AOC3 CALU LSM2 GSPT1 SMS CDV3 ABAT HACL2 PHF5A PDLIM4 EIF3A ORC1 DAG1 MB LAMA5 ZNF879 DAD1 HNRNPA3 ALDOC H2BC26 COBLL1 KNTC1 SSR4 TUBB2A CPNE7 PPP1R1B GNPDA1 H2AC4 MIF CDC42EP4 A1BG SERPINF1 FGA DHX9 SNRNP70 LUM SERPINB6 CMPK1 PDXDC1 HP TPP1 NIBAN2 CASQ1 LIMK1 MYO1C GRIPAP1 XRCC6 APOL3 MYL1 TRAP1 SLC25A11 VASP ALDH1A3 DCTN2 NID1 IMPDH2 ATP6V1B2 TBC1D4 XRCC5 AZU1 LAMB1 VPS13B APIP GSS PTGIS APOC3 PGM5 U2AF2 RACK1 SLF2 ORM1 TOMM70 PDLIM3 SET ATP5F1A UQCRFS1 DOCK8 RPL6 TF PKP3 EEF1G ADAR C4BPA REXO2 POSTN TAGLN2 EML4 MUC16 UGGT1 HLA-DRB1 MZB1 PLPP1 GAR1 KIAA1217 PPA2 ACOT13 PRKACB MPRIP TCEA1 EIF3E CAST SEC22B GPI COX4I1 HSPE1 MCCC2 RAB7A DLAT MATR3 CAVIN3 ACY1 CHDH ELOB CD177 CAPS CANX MMAB MTDH PFKP CSNK1A1L H1-5 DCN PGK1 TFG ATAD5 APP PCGF2 AKAP12 MYH11 WFS1 VAPA LCN2 NUCLEOLIN PSMA4 KRT13 PI15 ACSL3 RNASET2 COL5A2 PRDX1 CADM1 ETFA S100A13 COL2A1 KLK3 CAPN2 C4B TNNT1 COL15A1 CUTA RPS4X ANXA4 NSF GMPR EHD4 BLVRA SORBS1 MYL12B PRDX5 SLC25A4 SYNM GC FLNB RBP1 ECI1 CCT5 TTN LMNB1 HDLBP PPA1 ARHGDIB NDUFS6 TASOR2 NDUFAF2 ZNF185 SH3BGRL DSTN CAPZA1 TTC1 HDHD5 SETX TMEM109 PSMB4 HYOU1 PSMB1 TNS1 TM9SF2 GCN1 UTP14A H2BC11 CTSB SIAE PAICS FSTL1 GAPDH MSN LSM7 NCOA1 SAP18 IGFBP7 RPS25 SCPEP1 MAVS PLEKHH2 USP44 RPS3 DES OXSR1 LMNB2 GSTT1 PFKM SORD UBAP2L IMMT FBLN1 RAB2A MME AARS1 ANXA6 RAB23 CTBS RPL13A NID2 CPA3 PITPNB AMBP PRPH CCT3 MYH9 UQCRH LAMP2 CYFIP1 C4A KRT19 NFU1 PLA2G2A RAB3B RRAS PAWR KRT18 SYT7 RPL4 ATP2C1 COX6B1 SRSF7 PGRMC1 DKC1 DHRS7 PLIN4 RPL36AL F10 HEXB EWSR1 HCFC1 BAG3 GM2A GRN ARPC2 MYLK GAA ITGB2 IGF2R CRIP2 CDKN1B H2BC17 ITGA5 RPN2 AIMP2 MT-CO2 COL6A1 NHERF2 GBP1 JUP HINT1 LZIC TUBB4B SUCLA2 PDHB GNAI2 DNAH3 PLA2G7 CLIC4 RDH11 CD47 PYCR1 NAP1L4 LDHB KIF7 SOD2 SERPINH1 KCTD12 ARHGDIA RPS14 GPD2 MAPRE1 TJP2 ABHD14B THRAP3 AK4 SFN SNX2 ARCN1 RPS6 DUT C1orf116 OGDH ACADVL HP1BP3 EPCAM ANXA1 ZNF518A FUS KIF2A RPL12 YWHAG GAP43 MYBPC1 NDUFS5 PSMB3 KPNB1 CLIP1 ACIN1 COXFA4 FTH1 SLC44A4 LTF SNRPC PSMB6 PFDN6 RPS20 CDC37 EIF1B TPI1 ACAT1 IPO5 EEA1 GDI1 FABP3 EIF4H HGD APOH GOLGA5 DMD ILF3 GOT2 CPE MCFD2 PSMA7 CCDC33 MAOB PALM ACTN1 SERPINF2 GLRX IGLL5 GRB2 WASHC2A ENO1 BCAT2 XYLB TPSAB1 ACAA2 FECH APEH GDF15 NUMA1 TMEM200C ILK PSMD9 ACADSB ARHGAP1 CNN3 SORBS2 VTN BUB3 FASN CD59 UQCRC2 CILP RPS18 ANXA11 LIMA1 MYH10 HADHA AHSG TYMP GMDS RPL10A MAP3K14 CAND1 PARK7 CCDC124 TGOLN2 FNTA HSPA5 ATP5MG KIZ APOA1 NUP153 KHDRBS1 CORO1B PGLS C8A SERPING1 OLFML1 RTN4 KARS1 HERC1 SRP68 CTNND1 F9 CTSG HMGCS2 CFI TARS1 SQOR EEF1A1 PCBP2 PPP1R7 SLC25A5 ALDH4A1 CD9 CLDN3 RRBP1 SYDE2 SHPRH RPS5 LCP1 FKBP5 ECI2 CNDP2 CETN2 TFF3 CFB LSP1 MACROH2A1 CCT7 ACTN4 LRRFIP1 STK39 FAM120A AGR2 EIF4G1 H2BC5 DDAH2 COX7A2 KRT6A ANXA2 YWHAZ RPL18 MBD3 RALB SF3A1 SAFB2 ANXA5 TRIM28 EMILIN1 CAP1 EPB41L2 SPTBN2 ATIC RPS9 TMF1 LAMA2 CTNNB1 ACOT1 CTC1 DDX17 CYC1 GANAB ATP5PO HNRNPH3 LASP1 MYOF BCAS1 AFM CHCHD2 PPT1 HSP90B1 SEC16A TNC CST1 IDH1 HSPA4 PRKAR2B LIMS1 LAMP1 SDHB KAT6A STT3A LIMS2 APRT LPP TKFC LRBA SCLY TLN1 BCAP31 CTSS EGFR TMED7 DDX5 RNPEP FOLH1 SEC14L2 PBRM1 CKAP4 NDUFS2 CASP8AP2 APMAP AHCYL1 TMPO SERPINB1 SFPQ DUSP3 HSPG2 DNAJB1 TXNDC5 KRT1 APOA4 KRT8 ECH1 SLC25A6 TXN MTCH2 ITGB1 TGM4 PSMD6 MAN2A2 PDIA4 DCXR MDH2 DNAH14 RGS10 LAMB2 SART1 TUBB6 AHNAK2 EIF2A CPT2 AKR1A1 CMA1 FKBP2 DIS3 EIF6 CTTN CHMP4A NIPSNAP1 TES DNAAF5 SERPINC1 RNASE4 ASNS COX5A PMFBP1 RPL3 FBN1 SNTB2 GGCT KRT9 ACTR3 TOM1L2 FERMT2 HSBP1 F2 HBA1 RSL1D1 RAC2 NSFL1C ANXA3 APEX1 KCNQ1 RAB2B HMGN1 GSTM4 FLNC DDT SF3B2 TPD52 SYNCRIP PCP4 UBE2N ABCA7 PSMC6 AGA TCOF1 CES1 SBSPON NDUFA2 LYZ PPM1G MGST1 PYM1 HMGXB3 DARS1 NEBL OCIAD2 MIA3 CAVIN2 MPO RPL22 CNP PRRC1 RANBP1 COL4A6 FKBP4 TRPC4AP RO60 LTBP4 EIF3H MARCO SUCLG1 STOM A2M SPOCK1 UCHL3 COL1A1 APOD NDUFS1 TMPRSS2 LAMA1 NUDC ADIRF SAFB PREP CFL1 NAAA GORASP2 UBA1 ATP5F1C PGM3 PSME1 HK1 ATP1B3 TFAM CAT UGDH ITIH2 CALR FRAS1 KRT7 ARL6IP5 DNPEP CCT8 DPT ATP1A1 ERP29 RTN1 PKD1L1 EIF4A1 MTBP PPP2CB SELENOM ATP2A2 H2AC7 DYNC1H1 RNH1 MYOM2 SLMAP ZRANB2 RAB3D TXNRD2 AFDN DPP7 SOD1 ATP5F1D DDI2 INSRR SACS PGM1 ASPN LMAN2 ETFB PPIA PCNP GOLGB1 PTPA PRSS3 DOCK1 APOA2 BKGD NEB PDGFA JADE3 IARS2 HNRNPU CBX1 OSBP NAPA ENO3 GEMIN5 MECP2 SBF2 MAOA NES HNRNPH2 RPL7A HACD3 VPS18 COPE ARG2 RASGRP4 CORO1C BEND6 PMM2 MRPL12 C1QC NAXE TMED4 MYO6 RPL14 AGRN HSD17B11 GFUS PLIN3 CPNE3 TAF15 FAM170A TCP1 SRSF10 CDH1 PTBP1 PDIA3 FH KLK2 FBL CAPN1 NUCKS1 NOL3 HLA-C HNRNPUL2 CYB5R1 DEFA1 BAZ1B DPP4 SLC12A2 ZNF699 ESD DYNLRB1 HNRNPM COL6A3 GDI2 COCH RAD23B SYNPO PML WDR87 AHNAK SRSF3 NDUFB10 SH3GL1 LONP1 MLEC SYNE1 VAT1 ADH5 RPS19 ARF4 RPL7 GCSH PHB1 ACP3 NANS GUSB ACAA1 CBX3 MTCH1 MPI CNOT3 DECR1 HLA-A RPL28 DDX1 ZYX MYCBP2 MRGPRF ADD1 FABP5 TTC3 NEK9 PPP2R1A H1-4 CCT2 TGFB1I1 PRKDC ACO2 PSMA5 COX5B RAB1A ADH1B AK2 GNS PYGM PSAP HEXA DBI DOT1L NARS1 GNAI3 FOXA1 SRP9 COX17 SSH3 NPEPPS OGN TMEM165 ACOT9 HERC2 ITGA2 TPM3 LMAN1 EEF1B2 COL12A1 CD74 TACSTD2 IQGAP1 LRRFIP2 ILF2 FHL3 FLOT2 RIMS1 ACOT2 PGRMC2 TMEFF2 CD81 EFEMP1 ADGRV1 ATP5F1B CPNE1 SHFL PSCA SVIL GATD3 PHLDB1 THUMPD1 PPP1R12A PPP1R12C CD2AP UPF2 PDCD4 WASHC2C CCAR1 ATP6V1G1 APOB ELAPOR1 PRDX3 RPL11 RSU1 MSMB DLST ITIH1 RTRAF SERBP1 RRAS2 CHCHD3 PSME2 CCT4 TMED10 SEC23B HMGB3 NPTN DCTN1 SNAP23 AIFM1 CTSD HIBADH TMED5 RPL21 BRWD1 COPB2 ANKRD30B GPX1 DPYSL2 LAMA4 PKM P4HB COL21A1 HSD17B12 ASXL3 TAF7 ANPEP LRPPRC BAX TPT1 LYPLA2 REEP5 TUFM KNG1 COL14A1 SSC5D ITGA1 BID PPP1R12B MRPS9 ATP5PD CRYAB DDAH1 PGM2 CAPRIN1 ZFYVE26 HNRNPUL1 COL3A1 IMPA1 YWHAQ NME1 COL4A2 ARPC5 HECTD4 ALDOA FN1 UBTF COL16A1 ALDH2 DR1 PRPF8 HEBP2 LRP1 STOML2

Column: jcav07p1452s4.csv--Unnamed_2
Caption: Table S4  Click here for additional data file
Genes (1544): NME3 ELOB COL6A2 ADGRV1 PSMA7 WARS1 RPS9 FASN ACTR2 NNT SVIL IMPDH2 CAPRIN1 TPR ARL6IP5 PCCB ANXA6 ECI2 NAPA ANXA7 NOP56 PPL HDHD5 PGRMC2 MARCO ADH1B MAP7 RBP4 DDX5 FSIP2 LRRFIP2 RASGRP4 PCP4 DAG1 NONO ACADVL VTN PDXK LTF YWHAE S100A11 FAM170A ABHD14B MRPS9 ANXA2 VPS18 GUSB PSME2 ARF4 TBCB PLA2G2A DARS1 CCAR2 ILF2 H4C1 BASP1 LIMA1 GBP1 MSN MYL1 INSRR KHSRP FAM162A TFF3 SRP68 HEXB KLK3 KRT13 CTSD SEC14L2 ABCC4 TPP1 GCSH SNCG VWA1 GAR1 MAVS HSPG2 KRT5 HK1 HNRNPLL FUS CRK PHLDB1 TPM4 H2AC18 TCEA1 FCGBP PRDX5 LUM EFHD2 TNXB RAC2 MAOA NUMA1 SFXN1 NUP62 SOD2 PDAP1 HRG CPE ARHGAP1 HADH LSM2 ORM2 FBLN1 CLU EPHX2 GLG1 HSPB6 PALLD CTC1 CCDC33 COL4A6 COXFA4 DR1 NUCB1 SH3GL1 TXNDC5 DUSP3 PKP1 DOP1B BEND6 PDLIM5 VCL ISOC2 AMBP CETN2 CD63 LCP1 UTP14A PLIN3 COPB1 TALDO1 CLIP1 KAT6A SLC25A5 FLOT2 ORC1 PLIN4 CAT IVD CHMP4A ZNF879 PRDX1 FLNA SGSH RPL14 RAD23B SNX2 CGN FUBP1 ARF5 EIF1B HBD ECHS1 CAVIN3 MATN2 COPS2 UNC13B TMF1 LAMP1 CES1 KRT7 AIMP2 TMED7 PTGR1 CBR3 LMNB1 MYH3 TINAGL1 RPS8 RPL18 SON HSP90AA1 DUT TKT CCT3 EHD1 PSMB4 H2BC17 ALDH3A2 MCCC1 CTNNA1 ERP29 HNRNPM ACAD9 HEXA RPS24 ACAA1 TRAP1 STT3A TTLL12 LRP1 KIF7 KRT15 CTNNB1 UCHL3 THUMPD1 KRT8 ALDH6A1 MYH10 GMPR CNBP SET MUC2 PSMB1 OTUB1 UBTF LAMP2 PDLIM3 FTH1 ETHE1 PTPN1 GM2A LAMA4 EEF1D KNG1 PDIA5 RPL10 USP5 LIMK1 DHX9 NME1 TRPV4 PBRM1 CPT2 OGN NEXN EEF1G PCGF2 FKBP4 CKB TOLLIP COX6B1 DBI FAM120A MAP4 DNAH3 MCAM CORO1B KGD4 HLA-DRA TPM3 DDT PHF5A REEP5 ALOX15B H1-5 NDUFS6 CHCHD2 H2BC26 SF3A3 EIF1AY LZIC CRYZ CLIC1 GSTM3 CAPN1 ASAH1 LYZ AHSG MECP2 COL15A1 GSTT2 RPS20 CALD1 IDH1 PSMA4 SUCLA2 HADHB MZB1 SLC25A4 ALDH2 GSTM4 GSTP1 CANX C1orf116 CSTB ARFIP1 PREP CHTOP MAPRE1 MAP1B TRIM25 SCARB2 ACTN4 EHMT1 RBM47 CAP1 ATP5MG CP LTA4H BLVRB HYOU1 NAAA FBL RPL36AL PYGM CD59 ARFIP2 C19orf25 TARS1 UQCRC2 EHD4 TTR PDCD6IP GMDS SPCS2 PLAT MYH9 RPS5 YBX1 EGFR ITGA5 TAGLN HSPA4 SERPINB1 PDIA3 CBX1 ACO1 AIFM1 P4HB GANAB TMEFF2 CPNE3 DCN SERPINC1 ATIC TFAM HMGN1 KIZ ANPEP CCT7 MAPT ANLN IQGAP2 PEBP1 STK39 SNRPC ATP5PO KRT2 ATP5PD RPL5 RER1 HERC1 PTPN13 DDX39B OXSR1 PPP1R12B TTC1 KTN1 ALDH9A1 DSTN NANS GNPDA1 PGAM1 ATP6V1G1 MLPH SYNCRIP HSPA8 SNRNP200 PSMD2 ERP44 DIS3 AKAP9 TNS1 SEC16A PLEKHH2 ATP6V1A HNRNPAB MTCH1 SF3B2 LHPP SERPING1 NIT2 NUCLEOLIN CFH CNOT3 RPS14 EPS15 EIF1AX DCTN1 SQOR RPL12 ATP5IF1 TPPP3 GSN APOA1 NID2 CKM MRPL12 S100A13 TOMM70 EIF3B RAB1A FGB MAN2A2 COL5A2 RRAS UMOD RAB3D DYNC1LI2 PRKAR2B ITGA1 ACO2 UBAP2L ACSL1 RBMX RPL10A PGLS PTMS LSAMP PGK1 ARPC5 ITGB1 PSMB3 STOML2 S100A8 CHDH NHERF2 CISD1 PEPD SNRPA PARK7 DDAH1 APMAP ENDOD1 PRRC1 COL14A1 SCP2 FUCA1 ACOT9 ACOT2 ARPC2 JADE3 CDC42 NPM1 CTSZ HNRNPDL MDH1 AIF1 TLN1 ATP2B4 DOT1L APOE CD2AP REXO2 PAWR ANXA11 COL16A1 CYB5R3 NIBAN1 PYM1 CLTC IMPA1 NEK9 DDX3X LONP1 PDXDC1 MYL12B LGALS3BP TPD52 RPS3 PARP1 RPS12 SART1 SHPRH CDKN1B RIMS1 NOLC1 TST RDH11 RPL22 FERMT2 PPT1 HNRNPD S100A9 DEK SF3A1 MPI PCBP2 COL6A1 MCCC2 FNIP1 SYNJ2BP CFHR1 C8A HINT1 TTN COX4I1 PLEC RPS6 PCMT1 RGS10 EIF3H FTL LSM7 ALDOA LMNA SOD3 PSAP NDUFV1 ERGIC1 ADIRF RAB2B CD177 SMS RPL4 EIF2A C1QBP VAT1 RTRAF KANK2 F9 NUDC BUB3 ACOT13 ITIH1 CFB APOA4 HLA-C ATOX1 PSCA TM9SF2 RPL7 FMN1 HIBADH IMMT ARG2 PIN1 AGA HSP90B1 RALB PAGE4 HNRNPR IDH3A SRSF2 ATP5PF PYCARD ACIN1 HP1BP3 ESD TFG ATP5F1A LPCAT3 GAA PHGDH HADHA CAV1 PRKACB CAST EEF1A1 ADH5 GOLM1 SORBS2 PSMA1 ACAT1 PPP1R12C DDI2 DDAH2 TCP1 XPO1 LAP3 HID1 ARCN1 COTL1 COL3A1 PPP1R12A CHCHD3 GOLGB1 LRPPRC PRELP ZNF185 BCAS1 ATP5F1D SAFB2 ATP5ME PDIA6 TIMM8A HSD17B11 TKFC USP44 TXNL1 UGGT1 ETFB PRDX4 VPS26A MYL2 KIAA1217 FLOT1 PYGB RAB5C ZFP37 MYH7 AFDN TOM1L2 RBP1 MTHFD1 DKC1 RPL34 PDHB HSD17B10 LAMC1 YWHAH MARCKS EIF5B PLG ZRANB2 LAMB1 TGFB1I1 NPC2 VCP CLIC4 GSTO1 CTSS COL21A1 CTNND1 SOD1 H2BC12 SERPINA1 TPM1 AHCY TBCA ARHGDIB ATP5PB SEC24C UCHL1 RRBP1 H1-3 RANBP2 GDI1 TPSAB1 KIF2A NDRG1 RAB27A RANBP1 DYNLRB1 KCTD12 XRCC6 TYMP GC RPS15A GGCT ZC3H4 KRT14 BRWD1 ENO3 EPB41L3 NAMPT SEC13 SELENOM RPL35 EIF4B SERPINA3 TMED9 H2BC11 NDUFV2 HSPA9 GLIPR2 WASHC2C LRP2 RCN1 SRSF6 H1-4 MYL3 COPE SIAE YWHAB TMEM200C RO60 CAVIN1 H2AC7 UBA1 ITIH4 GLRX5 GNB1 GAPDH PGM2 TGM4 PEX19 ABHD11 SCFD1 VAPB NAP1L4 LRBA PRKCD GRHPR SRRM2 SOWAHA COL2A1 FBN1 COPA COX6C HP PPP3CB SMCHD1 HPX LRRC59 CD81 G3BP2 SSC5D RAB7A MYO1C CTBS MME FKBP3 LTBP4 WFS1 ACOT1 EEA1 CA3 VPS13B GPI LSP1 MBD3 A1BG PRXL2A AKAP12 PDLIM1 RPLP2 SERPINF1 AP3D1 EIF3A SBF2 ILK PRRC2C SERPINF2 TMED5 SLC1A5 PLPP1 EMILIN1 PIGR CFHR2 LPP DCXR EHD2 EIF4H CTSB ZC3H3 SEC31A CYB5R1 SPTLC3 S100A6 HCLS1 OBSCN TP63 RTN4 NES TSSC4 SUCLG1 BCAT2 MUC16 LYPLA2 CCT6A VAPA OLFML1 CDC42EP4 CALU SNRNP70 XYLB EZR CNN2 PDCD4 QDPR CBX5 RNF213 DLAT CCAR1 SF3B1 TSTD1 LETM1 SPECC1 RNPEP IQGAP1 CCT4 CRIP2 RPL21 DPT TASOR2 ALDH1B1 AK1 KLK2 LAMB2 OLFM4 EEF2 CAPG COPG1 UBE2N ANXA1 SPTBN4 ERLIN2 OSBP LIMS2 DNAJB13 TXN ACSL3 ERAP1 NUCB2 OXCT1 SYNGR2 AKR7A2 DSG2 SRSF3 ASNS BAX EPRS1 SPTBN2 GPD2 PDCD6 KHDRBS1 IPO5 TXNRD2 STOM CAPZA1 PSMD6 NHERF1 RBBP7 SMTN CMPK1 DNAH14 PAK4 JUP H2BC5 SRI THAP9 RALY DDX1 MDH2 SAFB CNDP2 DCTN2 TPM2 CIRBP SNTB2 CD74 LMAN1 CCDC18 KARS1 NDUFS5 AMACR EIF3E STAT3 HLA-B PTPA NOL3 ACSBG2 LYAR NEB ASXL3 SRSF4 IARS2 CILP TMEM165 PLA2G7 GNS ATP6V1B2 CSNK1A1L ACP1 SLF2 IDH2 APOH EPHX1 TJP2 MB PPP2CB STAT1 NIPSNAP3A LIMS1 RPL11 GNAS PKP3 EPCAM SORBS1 PML UBXN1 LAMA2 ALDOC MMAB HNRNPH3 SRSF10 CCDC124 APIP COL6A3 TRPC4AP PSMB5 PSMD12 GGT5 TMT1A KCNQ1 FOXA1 HDGF AOC3 CORO1A PITPNB GORASP2 LRRFIP1 SDHA RPL9 HDLBP NEBL SORD SLC25A1 DPP7 COL4A1 SFN AEBP1 TRIM28 HNRNPUL2 ILF3 MTAP TPD52L2 ETFA UAP1 CAPNS1 FBLN2 APLP2 CA1 COL18A1 FLNB CCT2 AARS1 PPIB HECTD4 APEH RPL27A MFAP4 SRRM1 TNC TPT1 EMD SSB MAP3K14 TUBB2A EPB41L2 PPP1R1B C1QC PPM1G MYH11 APOB C9 DNAAF5 NSFL1C PRDX3 BAG3 SUB1 MCFD2 PSMC6 GRN PIEZO2 FABP3 SEC22B DNM1L RPL13A OAT LDB3 CPNE7 GRB2 FBP1 VDAC1 COMT PCBP1 EIF4A1 DST LDHB RPL13 ZNF106 DMD RPS4X NIPSNAP2 PLBD2 PSMD9 RPS2 ABCA7 FSTL1 PKM BAZ1B SF1 ADD1 CYC1 PRDX6 PFKM NSF CASQ1 VDAC3 AKR1A1 HMGXB3 CST1 TUBA1C ATAD5 CNN3 ACY1 HNRNPU PRKCSH GNG12 GRIPAP1 TAF7 GSTM1 POSTN IGF2R PRPF8 CALR WASHC2A RNH1 FGG GDF15 GPX1 ATP5F1C DDTL KPNB1 MYLK GNA11 PFKP DTNA BIN1 FHL3 RPL7A FGA GAP43 F2 MYL6B CS GNAI2 PSMA5 MTCH2 EEF1B2 LMOD1 TNNT1 APOL3 PCNP GCN1 GPX3 MAPK1 ZMPSTE24 FKBP2 UQCRB SLC44A4 SELENBP1 ANXA3 PDE3B TF NDUFAF2 TIMM21 CPPED1 LASP1 RAC3 RADX GSTK1 H2AC4 HNRNPA2B1 ACTN1 MATR3 CDV3 CNOT12 DPYSL3 ACTR3 OGDH COPB2 HSBP1 TAF15 KRT18 NDUFS2 CD99 TMPO AHCYL1 PGM3 SFPQ DPYSL2 SLC25A3 TM9SF3 AP1B1 CDC37 ALAD CPT1A COA6 ST13 CBR1 DDOST TCEAL5 LAMA5 TGM2 SLMAP SHFL GSTM2 HSPA1A ZNF699 NAXD PPA2 COX5A C3 MYO6 NDUFS1 RPL29 NFU1 SETX NPTN ATP1A1 KRT6A ANKRD30B CAVIN2 TMOD3 WDR1 DES DDX3Y ANXA5 XRCC5 MDN1 VDAC2 PRKDC SNRPD3 RPN2 ALCAM KRT9 ACTN2 UQCRC1 DFFA GRIN1 APRT TPI1 ABAT GSS BLVRA SEC23B CLTA AKR1B1 PTBP1 LANCL1 C4BPA PGD ATP2C1 RSL1D1 LGALS3 ZCWPW1 FN1 GFUS PFN1 ACLY YWHAG NDUFB10 SYNPO MYL9 FH SBSPON ACADL HAPLN1 TUBB6 FOLH1 NCLN COX7A2 HSPB7 RAB23 MPO PTGS1 SNAP23 COL4A2 RACK1 RAB27B COCH UBQLN2 GLUD1 DNAH5 NARS1 CPA3 SRSF9 UQCRFS1 CD9 PFDN6 TPD52L1 ARPC1B HSP90AB1 RPL3 ELAPOR1 HGD PSMB6 GOLGA5 SPATA31G1 ENO1 PPP2R1A SPOCK1 APOA2 COL1A1 DECR1 ASPH RALA HNRNPUL1 DLST APOC3 CORO1C CHGA TMPRSS2 ECH1 EIF6 HIBCH DOCK1 AHNAK MPRIP SPTBN1 RBM3 EIF4G1 ALDH4A1 GLRX HSD17B12 NIBAN2 SH3BGRL MRGPRF LGALS1 ARHGDIA PKD1L1 TMEM109 CTSH MIA3 BCAM GOT2 KRT19 GOLGA2 ARSA CNN1 RCC2 NAGA TGOLN2 RTN1 PSMD3 LTBP1 KIAA1210 GPX4 SDHB MLEC S100A12 COBLL1 PPIA KIAA1671 FHL2 TGFBI PCCA ALDH1A3 COX5B RBM39 PRDX2 HEBP2 UGDH MYBPC1 VIM ENTPD5 SERPINH1 PDIA4 ACADSB CDH1 ACAA2 ARL1 LARP1 CYB5A LMAN2 RAB5B VASP RPS27L UBC HPRT1 PGM5 PSME1 CFI TARDBP PDCD5 YWHAQ CUTA AHNAK2 DLD RPS18 FABP5 HACL2 HNRNPL GNAO1 TAGLN2 AGR2 SSH3 SAP18 YAP1 SYNM PSMC1 HCFC1 PPP1R2 TUFM ZFYVE26 ASPN ANP32B MGST1 ALDH1A1 PRPH GSR CYFIP1 TIMP1 MAP7D1 HSPA5 RPL28 ITGB2 STX7 MYOF SYDE2 ST6GAL1 MAOB ALDH18A1 RPS25 TCOF1 SLC25A11 SAMHD1 AK2 BGN KRT17 UQCRH PHB1 SYT7 A2M NUCKS1 RRAS2 SYNPO2 NDUFS3 ATP1B3 IGFBP7 ITGA2 CAPS PPA1 CNP GEMIN5 MYH2 RPLP0 SCRN1 RHOA ADAR YWHAZ USO1 PGM1 PMM2 CLINT1 GNAI3 CLDN3 IGLL5 CYB561 EFEMP1 SPON2 MIF MOGS BID SLC12A2 HSPD1 VARS1 KNTC1 MSMB PDLIM7 GDI2 HSD17B4 UPF2 FKBP5 GMPPB HACD3 HSPE1 SERBP1 HBB DNAJB1 GATD3 STEAP4 PGRMC1 CKAP4 DBNL MARCKSL1 ORM1 OCIAD2 WDR87 MTDH GLOD4 COL12A1 CTSG FNBP1 DDX17 ATG2B PPCS CADM1 DYNC1H1 APEX1 COL1A2 CHCHD4 FHL1 CRYAB TMED4 SCPEP1 HLA-A NME2 CAND1 CTTN RNASET2 AZU1 PSMD5 ALDH7A1 SCLY DHRS7 SRSF7 STIP1 C4B PFKL SRSF1 HMGB3 H1-2 ANP32A PSMD4 BCAP31 TBC1D4 CMA1 LDHA AZGP1 MYO9B EIF2S1 CANT1 PYCR1 AGRN PRSS3 DPP4 HEBP1 CNPY2 KRT10 JPH2 HERC2 GSPT1 C4A CCT8 PARVA FRAS1 SPTAN1 PAICS PCBD1 PI15 HLA-DRB1 TES DNPEP RPN1 TMEM87A AFM CASP8AP2 GSTT1 TSLIG3B GLO1 CD47 PMFBP1 MYCBP2 RNASE4 RARS1 APOD H1-10 EML4 LAMA1 TJP1 FNTA ACP3 LMNB2 REPS2 CFL1 IFI16 HSPB1 AK4 CPNE1 RSU1 SBNO2 MYOM2 NAXE APCS HMGCS2 MT-CO2 PRRC2B NDUFA2 U2AF2 TMED10 RPL6 NID1 H1-0 PRKAR2A SERPINB6 ANXA4 MVP COX17 MACROH2A1 DSP TTC38 COXFA4L3 TUBB4B LCN2 RPS19 S100A4 NIPSNAP1 ENO2 EWSR1 PDGFA NPEPPS CBX3 CSRP1 PSMD13 TACSTD2 ATP5F1B ITIH2 ECI1 ATP2A2 RAB3B ALB HBA1 SACS HNRNPC TCEAL3 SSR4 F10 TTC3 CCT5 SYNE1 NCOA1 BKGD FECH NAGK FLNC DAD1 MTBP RAB2A PALM SLC25A6 ATL3 SUCLG2 VWF VCAN CD38 HNRNPA3 KRT1 DOCK8 SYTL1 PTGIS SRP9 ZYX UTRN HNRNPH2 HNRNPF PDLIM4 ZNF518A CAPN2 PPP1R7 KLHL41 APP CSRP3 NUP153 THRAP3 DEFA1 JCHAIN

Column: jcav07p1452s3.csv--Unnamed_3
Caption: Table S3  Click here for additional data file
Genes (48): ANXA3 SCP2 SEC23B COPE TRIM28 DCXR CCT3 NUCB1 ETFA RAD23B NANS NUMA1 LAMP1 ACAT1 RAB3D COPA ILF2 MCCC2 DECR1 CCT6A KLK2 GOLM1 EFEMP1 RPN2 BCAM ALDH1A3 HEBP2 GAA RAB3B RNASET2 KRT7 CCT4 DSP ARL1 FASN HSPD1 EEF1D ANP32A ERP29 ALDH6A1 C1QBP KRT17 IQGAP2 UQCRC2 MT-CO2 GDF15 CCT8 FABP5

Column: jcav07p1452.nxml--Gene
Caption: FDR, but relaxing the threshold to 13% resulted in 22 proteins having significance (Table **4**)  Differences in protein expression between African American and Caucasian American human prostate tumor tissuesPGM3PYCR1GAAHNRNPMTALDO1HNRNPLGGCTCTSHNPEPPSUSP5SUCLG2HEXBNDRG1STEAP4DDAH2CTSDCOPATSTA3PSMB5TUFMHSP90B1LPP
Genes (27): EEF1D ALDH1A3 CCT6A CCT3 CCT8 NUCB1 FASN ARL1 EFEMP1 HEBP2 DECR1 KRT17 CCT4 LAMP1 FABP5 TRIM28 SEC23B GDF15 ERP29 MCCC2 SCP2 GAA GOLM1 C1QBP RNASET2 COPE KRT7

Column: jcav07p1452.nxml--Gene_Name
Genes (22): PSMB5 SUCLG2 HNRNPL COPA HSP90B1 CTSH CTSD LPP HEXB DDAH2 PYCR1 USP5 HNRNPM GFUS TALDO1 NDRG1 PGM3 GAA NPEPPS STEAP4 TUFM GGCT
